Paper: PMC7528978
Source: Rummagene, which extracts columns of genes from supplementary tables. Genes are given as human symbols even where the study used another organism, and not in the table's order.

Column: main.nxml--Genes
Caption: been performed using ABI7500 Fast Real-time PCR System (Life Technologies) and specific primer pairs (**Table 1**)  Real-Time PCR primer sequences and amplification settingsACE2RevTMPRSS2PCSK3EMILIN1MMRN1EMILIN2MMRN2DPP4GAPDHRPLP0ACTB
Genes (11): ACE2, ACTB, DPP4, EMILIN1, EMILIN2, FURIN, GAPDH, MMRN1, MMRN2, RPLP0, TMPRSS2
